Gene lists read by software from the paper's tables and supplementary files (Rummagene). Names were converted to human gene symbols, whatever the organism studied; row order is not kept.

Genes (14): AR AXIN1 CEBPA EP300 FRMPD3 GLI1 GSK3B KDM6A KMT2C MAP2K1 NOTCH2 RB1 TMEM127 ZFHX3
Column: 41698_2022_328_MOESM3_ESM.xlsx-SupplementaryTable_1-Unnamed_2
Caption: and addiction to trametinib, we performed targeted sequencing using the MSK-IMPACT panel43 (Supplementary Tables **1**)  Supplementary Data

Genes (111): ARID1A ARID1B ARID5B ASXL1 ATM AXIN1 BABAM1 BCL2L1 BCL6 BIRC3 BRAF BRCA1 BRD4 BRIP1 CALR CARD11 CARM1 CCND2 CD274 CDC42 CDKN1A CDKN1B CDKN2A CDKN2B CDKN2C COP1 CREBBP CSF3R CYLD DAXX DNAJB1 DNMT1 DNMT3B DOT1L EIF4A2 ERRFI1 ESR1 ETV6 EZH1 FYN GNA11 H3-5 HLA-A HLA-B ID3 IKZF1 INHBA INSR JAK1 JAK2 JAK3 JUN KDM5A KEAP1 KRAS LATS1 MAP2K2 MAP3K13 MAP3K14 MDC1 MEF2B MTOR MUTYH NOTCH3 NOTCH4 NPM1 NTHL1 NUF2 PAK5 PDCD1LG2 PDPK1 PIK3C2G PIK3CD PIK3R2 PIK3R3 PMS2 POLD1 PPARG PPM1D PRKN PTPRD PTPRS RAC1 RAD52 RAD54L RAF1 RECQL RICTOR SDHA SDHB SESN1 SESN2 SLX4 SMARCA4 SPEN SRC STK11 STK40 SUZ12 TAP1 TAP2 TCF3 TERT TET1 TNFRSF14 TP63 TRAF7 TSC2 UPF1 VHL WHR1
Column: 41698_2022_328_MOESM3_ESM.xlsx-Supplementary_Table_2-Unnamed_2
Caption: and addiction to trametinib, we performed targeted sequencing using the MSK-IMPACT panel43 (Supplementary Tables **1**)  Supplementary Data

Paper: PMC9684561
